Paper: PMC7153539
Source: Rummagene, which extracts columns of genes from supplementary tables. Genes are given as human symbols even where the study used another organism, and not in the table's order.

Column: kepi-15-04-1666654.nxml--GeneID
Caption: GIMAP8 cg14251777. The 56 DMR/PCB associations with absolute ΔM ≥ 1.00% are shown in **Table 4**  ACHS-I DMRs selected by FDR p ≤ 5.00E-02 and absolute differential methylation ≥ 1.00%C8orf31FBLN2HLA-DPA1, HLA-DPB1LINC01833LINC02036LOC728392, NLRP1SHANK1SOX18TNFAIP8DDOLINGO3LMNB2, TIMM13,TMPRSS9METTL22PSMA8BRF1, BTBD6EPHX2GALR1MAJINNRP2NWD1PHKG1TRIM6, TTRIM34ADORA2A-AS1, UPB1IFT172, KRTCAP3, NRBP1LAD1, TNNI1LOC105369632, SPSB2, TPI1LOC107985544, MORC2, MORC2-AS1MEIOCRBM46RP11-66B24.2, RP11-66B24.7RPL37, SNORD72SEMA3B, SEMA3B-AS1SNORD36B4GALNT2DPPA5NCLZNF875
Genes (15): CA9, CCDC166, CEP97, CPNE5, CTTNBP2, GALNT2, GIMAP8, LDHC, OTULIN, PFDN4, PRSS23, PTK2B, SH3TC1, ST13, TIMM22

Column: kepi-15-04-1666654.nxml--Gene_ID
Genes (20): B4GALNT2, DDO, DPPA5, EPHX2, FBLN2, GALR1, LINGO3, MAJIN, MEIOC, METTL22, NRP2, NUCLEOLIN, NWD1, PHKG1, PSMA8, RBM46, SHANK1, SOX18, TNFAIP8, ZNF875

Column: kepi-15-04-1666654-s002.xlsx-Table_S1-Unnamed_1
Caption: Supplemental Material
Genes (202): ABCG4, ACOXL, ACTL8, ADGRF3, ADGRL2, AGO1, AMZ1, AP1M1, APPBP2, AQP12A, ASCL2, ASPDH, ATP2B4, BAG6, BAIAP2L1, BCAR3, BPTF, BRAF, C3orf62, CA9, CACNA1H, CAMK2B, CCDC166, CCDC181, CCN6, CCNI2, CCSAP, CD48, CD8A, CDH2, CEP97, CHRM5, CKAP4, COMMD6, COXFA4L3, CPNE5, CSRNP1, CST8, CTRC, CTTNBP2, DENND2D, DKK4, DLD, DNAJC21, DNMT3A, DYNLT1, EDAR, EEF1A2, EEIG1, EIF1AD, EIPR1, ELK3, FBN2, FEM1B, FGF9, FKBP11, FOXC1, FOXO3, GALNT1, GALNT2, GIMAP8, GIT2, GMPR2, GPR12, GPR132, GPR156, GPR176, HAP1, HENMT1, HEXA, HIP1, HMBOX1, HPCAL1, ICA1, IFFO2, IGSF6, IKZF3, ISY1, KAT7, KCNC1, KCNQ2, KDM5A, KIFBP, KLHL20, KRT80, LDHC, LEPROTL1, LIFR, LTBP4, LYN, MAD1L1, MALT1, MAN2A2, MCM9, MIER3, MORC3, MRPL2, MTDH, MTF1, MUC8, MYO15B, MYO1G, MYOM2, NADK2, NCOA1, NCOA4, NDEL1, NFU1, NGB, NHERF1, NLRP1, NOL12, NR3C1, NR4A1, NUDT4, OAS1, ORAI3, OTULIN, PARP12, PDE1C, PDE4DIP, PDRG1, PEMT, PFDN4, PFKP, PLEK, POP5, POPDC1, PRAP1, PRDM11, PRPF18, PRSS23, PTK2B, PUM1, PXDN, RAB1B, RAB30, RAB34, RAB35, RABIF, RALGPS2, RANBP3, RASSF8, RBFOX3, RBMS3, REX1BD, RHBDD1, RPL9, RPS15, RPS27, RPS3, RSPH4A, RUNX3, SCP2, SCTR, SDHAF2, SELENOM, SEMA6B, SFTPD, SGMS1, SH3BP1, SH3TC1, SHC2, SHMT1, SIK1, SIPA1, SLC17A6, SLC25A26, SLC35B2, SLC41A3, SLC4A4, SLC67A1, SMOX, SNX7, SPTBN1, ST13, STK32B, SYCP3, TBC1D14, TBC1D20, TBC1D32, TFDP2, TGIF1, TGM6, TIMM13, TIMM22, TOR3A, TP53I11, TP53I13, TRPA1, TSEN2, UBE2QL1, USP38, VIL1, WWOX, XPO6, ZBTB7C, ZFYVE1, ZHX2, ZNF608, ZNF646, ZPBP2

Column: kepi-15-04-1666654-s002.xlsx-Table_S2-Unnamed_1
Caption: Supplemental Material
Genes (127): ACOT7, ACTR6, ADAM8, ADAMTS17, ADRA2C, ANGPT4, ANKS1B, AP3S1, ARL6, ATP10D, ATP6V1G2, BAP1, C1orf159, C1orf52, C1orf74, CABP7, CAND2, CASZ1, CCDC117, CCDC3, CCDC97, CDK5RAP3, CFHR5, CMYA5, CNIH3, CNTLN, COBL, COL11A2, COMMD9, CZIB, DCLRE1A, DDAH2, DDX5, DEFB123, DMAP1, DNAJC21, DNASE2B, DOK7, DPYSL4, DSCAML1, DUSP4, EPHB3, ETS1, EVI2B, FOXL2NB, FRMD1, GAL3ST4, GNPAT, H3-5, H4C4, H4C6, HEMK2, HTRA1, KDM4E, KLHDC4, KLHL29, KRT3, KRT83, LHPP, LOXHD1, LRIT3, LRRC14B, LRRC75A, LYPD6B, MAP1LC3B, MAP3K14, MAT2B, MBNL2, MRPS5, MTMR10, MUL1, MYOG, MYRF, N4BP2L1, NANOG, NAT10, NMNAT2, NUCB1, PARN, PAX3, PGK2, PHYKPL, PIWIL1, POLR1A, PPDPFL, PPIF, PPP6R3, PRDM2, PRMT2IP, PRRT1, PSMA4, PTK7, PXDN, QTGAL, RNF212, SART1, SERGEF, SHMT1, SKI, SLC12A7, SLC2A7, SMAD6, SPATA2L, SRP68, ST8SIA3, STARD4, STX4, SYCE3, SYN3, TAFA5, TCERG1L, TGFB3, TMC1, TNRC18, TRAPPC12, TRIM25, TRIM27, TRIO, TRIQK, TSSK2, TUSC2, UBOX5, UQCRHL, ZFYVE28, ZNF3, ZNF354C, ZNF575
